Paper: PMC11879743
Source: Rummagene, which extracts columns of genes from supplementary tables. Genes are given as human symbols even where the study used another organism, and not in the table's order.

Column: DataSheet1.docx-1-Protein
Genes (55): ACO2, ANXA6, ARHGAP1, ARPC1B, ARPC2, ARPC4, C4B, CANX, CCT3, CCT8, CFH, CFL1, CLIC1, CORO1A, CYB5R1, DDX3X, ECH1, EEF1G, EEF2, EHD4, FUBP1, GDI2, GNAI2, HBA1, HK1, HNRNPA3, HNRNPC, HNRNPL, HSD17B10, IDH2, ILF2, ILF3, LAP3, LCP1, LDHB, LGALS3, MIF, PABPC1, PDLIM1, PLS3, PPP1CA, PSMB8, RPL28, RPL3, RPL4, RPL6, RPS8, SAMHD1, SERPINB1, SERPING1, SET, UBA1, VASP, WARS1, WDR1

Column: DataSheet1.docx-2-Protein
Genes (62): ABHD14B, ARF4, ARPC1B, ARPC2, C4B, CANX, CCT3, CCT5, CCT8, CES1, CFH, CFL1, CYFIP1, DDX3X, DHX9, ECH1, EEF1G, EEF2, F13A1, FTH1, FUBP1, GDI2, HADHB, HLA-A, HLA-B, HLA-DRB1, HNRNPC, HNRNPL, HSD17B10, HSD17B4, HSPA12B, IDH1, ILF3, IQGAP1, ITGAM, LDHB, LTA4H, MVP, MYH11, MYH14, NUCLEOLIN, ORM1, PABPC1, PDIA6, PGD, PLS3, PPP1CA, PPP2R1A, PSMB8, RPL6, RPS8, S100A9, SERPINA1, SERPINA3, SERPINB1, SERPINH1, SET, SNTB2, TMPO, TUBA4A, VPS35, WARS1

Column: DataSheet1.docx-3-Protein
Genes (59): ACO2, ACTN4, ADH1B, AHCY, ANXA3, ARPC4, C3, CALR, CAP1, CAPN1, CCT2, CORO1A, CS, CYB5R3, DPYSL3, EHD2, EHD4, GANAB, GLUD1, GPI, HBA1, HK1, HNRNPA3, HSPA5, IDH2, ILF2, KCTD12, KHSRP, LAP3, LASP1, LCP1, LDHA, LGALS3, LMNB1, MAOA, ME2, MSN, MYO1C, NAPSA, OGDH, PDIA3, PFN1, PHB1, PKM, PLEC, PML, PPIB, RPL8, RPS6, S100A8, SAMHD1, TF, TUFM, UBA1, VASP, VAT1, VCL, YWHAG, YWHAQ
